Gene lists read by software from the paper's tables and supplementary files (Rummagene). Names were converted to human gene symbols, whatever the organism studied; row order is not kept.

Genes (5): KITLG, CPEB1, BTG4, TRIM71, CDC6
Column: cells-11-00234.nxml--SCF_Ligase

Paper: PMC8774150
